Source: Rummagene, which extracts columns of genes from supplementary tables. Genes are given as human symbols even where the study used another organism, and not in the table's order.

Genes (243): IDI1, PRRX1, CLDN7, SGK1, FSTL1, GNG5, CCN2, TPM1, APOM, BST2, CA3, FRZB, PLP1, NNAT, LMO2, POU5F1, PLIN2, SLC39A8, PPIB, VAMP5, STMN2, DKK4, CPE, HBA1, MGST1, ETV2, COL18A1, SLC39A4, DDT, SELENOM, GYPC, SLC2A1, LGALS1, SP5, CCNE1, NPC2, FOXC2, LRRN1, CDX1, SLC7A3, CD99, CCN1, COL5A2, LIMCH1, VRTN, EGR1, ZIM2, FOXB1, PMAIP1, WNT5B, TUBB2B, DAB2, TSC22D1, STRA6, GATA6, JUND, ATP2B1, SYNE2, HES6, MEIS2, NKD1, IER2, ISYNA1, CCND3, PHLDA2, FUOM, DDIT4, FST, ABLIM1, FZD7, TOP2A, DPPA5, PMP22, PLK1, WNT3A, MGST3, EGFL7, HMGCS1, RSPO3, ZFP36L1, LPAR6, SSB, PPP1R17, DBI, NCAM1, LY6E, S100A10, SHH, FGF3, BMP7, ERICH2, SPARCL1, SLC25A5, MARCKS, ETV4, UPK3A, PDYN, CDKN1C, COL3A1, CDX4, ARG1, POU3F1, GAS1, BCAT1, TCEAL8, HOXA1, LXN, BAMBI, CA4, CYP26A1, FOSB, PDGFA, HOXA9, KRT8, EBPL, FBLN1, MSX2, ARLN, IGFBPL1, TTR, FOXJ1, PRTG, IGFBP5, AURKA, ACTA1, H4C3, AIG1, CLDN3, COTL1, PTGR1, MAPK15, FN1, CTHRC1, PLAC8, H1-0, CDC20, RBP1, TUBB6, GRHPR, CCNB2, MYC, HOXA7, ARID5B, ID3, CRIP2, SPC25, PSORS1C2, SLC25A4, TBXT, ALPL, FOXA2, KLF6, CER1, MIXL1, KISS1, MIMS2, FGF8, CCND1, APLNR, RIPPLY2, SFRP2, PCSK1N, LMO1, LIX1, FOS, PSMB10, CDX2, NHERF1, ID2, KRT18, RHOC, CKB, MAP1LC3A, HBZ, SLC16A3, RDX, DST, GSC, OSR1, VCAN, MSX1, DLL3, NUSAP1, PSIP1, NES, MEST, CDCA3, EBF1, ERBB2, PCDH11X, FABP7, JUN, KHDC3L, FAM89A, HSPB1, BASP1, PENK, AP1S2, SALL1, DRC1, JUNB, MLLT3, WNT2, NICOL1, GLRX, HOXB8, CSRP1, ID1, LITAF, CRIP1, UCHL1, SLC7A7, CHCHD10, PLAT, KIF23, PTPRZ1, GATA3, RASGRP3, ANXA5, SYT1, HBE1, APOC1, PTPRF, HAND1, ARL6IP1, RAMP2, OTX2, PYCARD, EVA1B, FLRT3, MESP1, IGDCC3, CENPE, HSPA5, DUSP1, COL6A2, SPP1, SKAP2, KRT19, EBP, FGF17, HINT1, FASN
Column: 41586_2022_5526_MOESM7_ESM.xlsx-mes_top20_mou_mf_DEG-Unnamed_6
Caption: are lacking. To this end, we first annotated the paralogues and one-to-one orthologues from mice**6**  The DEGs between monkey and mouse PS and mesoderm cells. Top 20 DEGs in indicated cynomolgus monkey and mouse PS and different mesoderm cell types, performed by Wilcoxon Rank Sum test, two-sided, based on Bonferroni correction

Genes (108): UBE2C, CCNO, SLC37A4, PLIN2, BAMBI, TOP2A, LARP7, EVA1B, GJA1, RBP4, DNMT3B, PODXL, DKK1, HOXA13, BMP7, HPN, FBP1, CPE, ENO3, CALD1, ADAMTS19, VIM, CDKN1C, COL18A1, HSP90B1, FABP5, CRABP1, HBA1, PEG10, GAMT, SGK1, EGFL7, COL9A2, SELENOM, LPAR6, SHISA2, NICOL1, IGDCC3, VEGFA, APOC1, SHH, BPNT2, S100A1, JUND, CMTM8, IGFBP3, DLL3, MGST1, HMGCS1, APOM, DUSP9, BCAM, SYNE2, FOS, KRT19, PDYN, CLDN3, STMN2, CCNE1, TTR, IRX1, HBE1, FGFR4, SAT1, CLIC6, RASGRP2, EOMES, BMP2, TSTD1, FOXA2, TSPO, MTTP, FOXQ1, TNFRSF12A, FKBP11, LGALS3, POLR2J3, PTGDS, LAMA1, CLDN4, SOCS2, ERBB2, SP5, FAM89A, IFITM3, ANXA1, AURKA, TXNDC17, SFRP5, TPD52L1, PARM1, OTX2, ZIM2, TEKT1, SOX9, SPMIP6, CD59, FZD5, SOX17, MEST, POU5F1, VCAN, IRX3, H1-0, GMFG, NID2, PALLD, SLC39A2
Column: 41586_2022_5526_MOESM11_ESM.xlsx-end_top20_mou_mf_DEG-gene
Caption: DEGs between monkey and mouse endoderm-derived cells. Top 20 DEGs in indicated cynomolgus monkey and mouse endoderm-derived cell types, performed by Wilcoxon Rank Sum test, two-sided, based on Bonferroni correction

Genes (161): SFRP2, HOXB2, AKAP19, HES1, CDCA3, FOXB1, ZEB2, LMNA, CA4, MSX2, TTR, MEIS2, CENPF, FGF8, STMN2, MAFB, PDIA4, DBI, UBE2C, LGALS3, CDC20, CCND1, S100A11, TPM1, HESX1, CRABP1, PTPRZ1, FZD7, BASP1, PTN, DDT, TSPAN13, GADD45G, MGST1, TCEAL8, DLX5, TMEM54, MSX1, MT1X, HSPA5, CKB, POU5F1, NICOL1, COTL1, CKS2, CRIP2, CLCN5, SLC16A3, EPCAM, GALK1, FDX1, TOP2A, S100A13, DDIT4, EZR, CENPE, WFDC2, PDGFA, PTTG1, SLC7A8, VIM, SLC25A4, ITM2A, CCNB2, LY6E, HMGCS1, DUSP6, POU3F1, EVA1B, ZIM2, FABP3, IGFBP4, CA2, SELENOM, SOX2, PRTG, DHRS4, SLC2A3, GPC3, GAP43, AURKA, BCAM, NNAT, SLC2A1, H1-0, GADD45A, NKD1, STRA6, SNAI1, UCHL1, SIX3, ZIC2, SPARC, FOS, SH3BGRL3, ID3, MARCKS, CST6, LIX1, HOXA1, GJA1, JUND, IGFBP5, SPC25, CCN2, TSC22D1, ZNF503, TUBB2B, ALAD, GAS1, NHERF1, TP53I3, GLIPR2, PHLDA2, CYP26A1, PDPN, EGR1, HSPB1, IRX3, FGF19, FLRT3, DNMT3B, SLC7A3, EIF4EBP1, H4C3, RASGRP2, PSIP1, DST, FST, SSB, IER2, CDKN1C, CALD1, FBLN1, DLX2, SOCS2, IGFBP2, PLK1, MEF2C, S100A1, ENO3, LPAR6, OTX2, HEBP1, CTHRC1, HSPG2, ANXA5, CYBA, PALM2AKAP2, OAT, NPC2, RBP1, PEG10, RNASET2, SIX1, RGS5, CXCL12, SURF4, SHISA2, HSP90B1, CD99
Column: 41586_2022_5526_MOESM9_ESM.xlsx-ect_top20_mou_mf_DEG-gene
Caption: DEGs between monkey and mouse ectoderm-derived cells. The top 20 DEGs in indicated cynomolgus monkey and mouse ectoderm-derived cell types, performed by Wilcoxon Rank Sum test, two-sided, based on Bonferroni correction

Genes (14): WNT1, GSK3B, RHOU, WNT5A, WNT5B, FZD3, CCND2, JUN, WNT3A, TLE1, FZD7, PITX2, FZD1, CTNNB1
Column: 41586_2022_Article_5526.pdf-45-Unnamed_1

Genes (12): SHH, PRKAR1A, DYRK1B, PRKAR1B, DYRK1A, GLI2, PRKACB, PRKAR2A, GSK3B, PRKAR2B, PTCH1, GLI1
Column: 41586_2022_Article_5526.pdf-45-8_HB_NE

Genes (13): TGFBR2, ID2, LTBP1, BMP2, CREBBP, THBS3, THBS1, ACVR2A, ID4, CHRD, BMPR1B, THBS4, ID1
Column: 41586_2022_Article_5526.pdf-45-Unnamed_5

Genes (12): SAV1, STK4, TEAD1, MARK3, CIT, PJA2, SHANK2, TEAD2, VGLL4, WWC1, MAPK14, LIMD1
Column: 41586_2022_Article_5526.pdf-46-Unnamed_7

Genes (8): WTIP, AMOT, TEAD4, AMOTL2, DLG5, NEK8, YAP1, AMOTL1
Column: 41586_2022_Article_5526.pdf-47-TEAD3

Paper: PMC9771819
